Paper: PMC4938986
Gene lists read by software from the paper's tables and supplementary files (Rummagene). Names were converted to human gene symbols, whatever the organism studied; row order is not kept.

Column: 12888_2016_Article_910.nxml--Diagnostic_group_in_childhood_and_or_adolescence
Caption: of adult readmissions in relation to diagnostic group as CAP-IP is given in Table **2**  Relationship between diagnosis in childhood/adolescence and readmissions as adultsNF0:F1:F2F3F4F5F6F7F8F9Others (no F diagnosis)Total
Genes (7): F8, F9, ATP5PF, F7, F2, F5, F3
